Paper: PMC8892733
Source: Rummagene, which extracts columns of genes from supplementary tables. Genes are given as human symbols even where the study used another organism, and not in the table's order.

Column: 12885_2022_9328_MOESM5_ESM.xlsx-FC_1-Table_S4_Upregulated_genes_621_genes_expressed_at_1_fold_in_high_risk_group
Caption: at > onefold in high CDI group compared to the low CDI group (Table S**4**)  Additional file5: Table S4. Upregulated genes (621 genes) expressed at >1‐fold in high risk group
Genes (615): A2M, ABCA1, ABCA8, ABCC3, ACOX2, ACSL1, ACSS3, ACTN1, ADA2, ADAMTS1, ADAMTS3, ADGRL2, ADM, AEBP1, AHNAK2, AIF1, AK4, AKAP12, ALDH7A1, ALOX5AP, AMIGO2, ANG, ANGPT1, ANGPT2, ANGPTL4, ANK2, ANPEP, ANXA1, ANXA2, ANXA4, ANXA5, APOC2, AQP4, AQP9, ARAP3, ARHGAP29, ARL4C, ARPC1B, ARSJ, ASPN, ATP1A1, ATP1B2, BACE2, BCAT1, BCL2A1, BDH1, BHLHE40, BHLHE41, BIRC3, BMAL1, BST2, C1QA, C1QB, C1QTNF1, C1R, C1RL, C1S, C1orf54, C2CD2, C3, C3AR1, C5AR1, CA12, CA2, CA3, CADM1, CADPS2, CALU, CAMK2B, CAMK2N1, CAPG, CASP1, CAST, CAV1, CAV2, CAVIN1, CBR1, CCL2, CCL20, CCN1, CCR1, CD14, CD151, CD163, CD164, CD302, CD37, CD44, CD53, CD58, CD74, CD93, CD99, CDKN1A, CEBPB, CEBPD, CEMIP, CEMIP2, CEP112, CFH, CFI, CFLAR, CH25H, CHI3L1, CHI3L2, CHL1, CHODL, CHRNA9, CHST2, CLDN10, CLEC2B, CLEC5A, CLEC7A, CLIC1, CLU, CNGA3, CNIH3, COL16A1, COL1A2, COL3A1, COL4A1, COL4A2, COL5A1, COL5A2, COL5A3, COL6A2, COL6A3, COL8A2, COPZ2, CORO1A, CORO2B, CPD, CPQ, CPVL, CRISPLD2, CSF1R, CSRP1, CSRP2, CSTA, CTSB, CTSC, CTSD, CTSK, CTSS, CXCL10, CXCL14, CXCL2, CXCL3, CXCL8, CXCR4, CYB5R2, CYBB, CYBRD1, CYP1B1, CYTIP, DCN, DCTD, DDB2, DDX60, DENND2A, DENND2D, DEPP1, DIRAS3, DKK1, DNAJB1, DOK5, DPYD, DRAM1, DRC9, DSE, DUSP4, DUSP5, DUSP6, DYNLT3, ECHDC2, ECM1, ECM2, EFEMP1, EFEMP2, EFNB2, EGR1, EHD2, ELOVL2, EMILIN1, EMP1, EMP3, EMX2, EN1, EPCIP, ERAP2, ETV5, EVI2B, EYA2, F13A1, F3, FABP5, FABP7, FAH, FAM114A1, FAP, FAR2, FAS, FBLN5, FCER1G, FCGBP, FCGR2A, FCGR2B, FCGR2C, FCGR3B, FEM1C, FGF1, FHL2, FJX1, FKBP11, FKBP5, FKBP9, FLNC, FMOD, FN1, FNDC3B, FOSL1, FSTL1, FXYD1, FZD1, FZD7, G0S2, GADD45B, GALC, GALNT2, GAP43, GAS7, GATM, GBP1, GFPT2, GJA1, GLIPR1, GLUL, GNG12, GNS, GPC4, GPC5, GPNMB, GPR183, GPR37, GPR65, GPRASP1, GRB10, GYPC, HAMP, HCK, HCLS1, HEBP1, HEXB, HILPDA, HMOX1, HOPX, HOXA5, HOXB7, HOXC6, HP, HRH1, HS3ST3A1, HSPA6, HSPB1, HSPB6, IBSP, ICAM1, ICAM3, IER3, IER5, IFI30, IFI35, IFITM1, IFITM2, IFITM3, IGFBP2, IGFBP3, IGFBP5, IGFBP6, IL10RA, IL13RA1, IL13RA2, IL1B, IL1R2, IL1RAP, IL6, IQGAP1, IRF1, ISG20, ITGA3, ITGA5, ITGA7, ITGB2, ITPKB, JUNB, KCNE4, KCNIP1, KCNJ16, KCNMB1, KCTD12, KHNYN, KLHDC8A, KLHL26, KLHL4, LAIR1, LAMA2, LAMB1, LAMC1, LAP3, LAPTM5, LCP2, LDHA, LGALS1, LGALS3, LGALS8, LGI1, LHFPL2, LIF, LITAF, LMO2, LOX, LOXL1, LPAR6, LPL, LRP1, LRRFIP1, LTBP1, LTBP2, LTF, LUM, LY75, LY96, LYN, LYPD1, LYZ, MAFB, MAFF, MAN1A1, MAN1C1, MAOB, MAP1B, MCUB, MDFIC, MDK, MEOX2, MGP, MICALL2, MLC1, MMP9, MNDA, MOXD1, MRC1, MRC2, MREG, MS4A4A, MSN, MT1E, MT1F, MT1H, MT1M, MT3, MVP, MX1, MXRA5, MXRA7, MXRA8, MYBPC1, MYD88, MYL12A, MYL9, MYOF, NACC2, NAMPT, NCF2, NDRG1, NELL2, NES, NIBAN1, NME5, NMI, NNAT, NNMT, NOL3, NPC2, NPL, NPTX2, NR2E1, NRCAM, NRN1, NRP1, NT5E, NUPR1, OAS1, OAS3, OLFML3, OLR1, OSBPL3, OSMR, OXTR, P3H2, P4HA2, PADI2, PAMR1, PARP12, PCDH8, PCDH9, PCOLCE, PCOLCE2, PCSK1, PCSK5, PDGFA, PDGFD, PDLIM1, PDLIM4, PDPN, PDZD2, PHF11, PI3, PIGB, PINLYP, PIPOX, PIR, PKD2, PLA2G2A, PLA2G5, PLAAT3, PLAAT4, PLAT, PLAU, PLAUR, PLBD1, PLOD2, PLOD3, PLP2, PLPPR4, PLS3, PLSCR1, PLTP, PMEPA1, PMP22, PNPLA4, POSTN, PPBP, PPIC, PROS1, PRPS2, PSRC1, PTGS1, PTGS2, PTN, PTPRC, PTX3, PYCARD, PYGL, RAB27A, RAB32, RAB36, RARRES1, RARRES2, RBM47, RBMS1, RBP1, RCAN1, RCAN2, RFTN1, RGN, RGS1, RGS16, RGS4, RNASE2, RNASE4, RNASE6, RNASET2, RPH3A, RSAD2, RTP4, RUBCNL, RYR3, S100A10, S100A11, S100A4, S100A8, S100A9, S100B, SAMSN1, SASH3, SCG2, SCG5, SDC2, SDC4, SEC61G, SEL1L3, SEMA3A, SERPINA1, SERPINA3, SERPINB1, SERPINE1, SERPINF1, SERPING1, SERPINH1, SFRP4, SH3BGR, SHC1, SHFL, SHOX2, SHROOM2, SIPA1L1, SKAP2, SLA, SLC12A7, SLC15A3, SLC16A10, SLC16A4, SLC1A3, SLC20A1, SLC25A20, SLC25A24, SLC27A3, SLC2A10, SLC2A3, SLC2A5, SLC35G2, SLC43A3, SLC4A3, SLC67A1, SLC7A7, SLPI, SMAGP, SMPDL3A, SMS, SNAI2, SNX10, SOD2, SP100, SP140L, SPATA20, SPATS2L, SPON2, SPP1, SPRY1, SPRY2, SPRY4, SQOR, SRGN, SRPX, SRPX2, SSPN, STAB1, STAC, STC1, STEAP1, STEAP3, STK17A, STOM, SWAP70, SYNC, SYNPO, SYPL1, TAGLN, TAGLN2, TCIM, TCIRG1, TDO2, TENT5A, TFRC, TGFBI, THBD, THBS1, THBS2, THBS4, THEMIS2, TIMP1, TLR1, TLR2, TMBIM1, TMEM140, TMEM158, TMEM176A, TMEM176B, TNC, TNFAIP2, TNFAIP3, TNFAIP6, TNFRSF12A, TNFRSF1A, TNFRSF1B, TNFSF13, TOM1L1, TPM2, TPP1, TPPP3, TREM1, TREM2, TRIB2, TRIM22, TRIP4, TRIP6, TUBB6, TWSG1, TYROBP, UPP1, VAMP5, VAV3, VCAM1, VEGFA, VSIG4, VWA1, WIPI1, WWTR1, XAF1, YAP1, ZFP36, ZMAT3, ZNF217, ZYX

Column: 12885_2022_9328_MOESM2_ESM.xls-Table_S1_A_list_of_Apoptosis-AIFM1
Caption: Analysis (GSEA) website(https://www.gsea-msigdb.org) [35]. The KEGG dataset of apoptosis-related genes (n = 87) (Table S**1**)  Additional file2: Table S1. A list of Apoptosis genes analyzed in this study
Genes (86): AKT1, AKT2, AKT3, APAF1, ATM, BAD, BAX, BCL2, BCL2L1, BID, BIRC2, BIRC3, CAPN1, CAPN2, CASP10, CASP3, CASP6, CASP7, CASP8, CASP9, CFLAR, CHP1, CHP2, CHUK, CSF2RB, CYCS, DFFA, DFFB, ENDOD1, ENDOG, EXOG, FADD, FAS, FASLG, IKBKB, IKBKG, IL1A, IL1B, IL1R1, IL1RAP, IL3, IL3RA, IRAK1, IRAK2, IRAK3, IRAK4, MAP3K14, MYD88, NFKB1, NFKBIA, NGF, NTRK1, PIK3CA, PIK3CB, PIK3CD, PIK3CG, PIK3R1, PIK3R2, PIK3R3, PIK3R5, PPP3CA, PPP3CB, PPP3CC, PPP3R1, PPP3R2, PRKACA, PRKACB, PRKACG, PRKAR1A, PRKAR1B, PRKAR2A, PRKAR2B, PRKX, RELA, RIPK1, TNF, TNFRSF10A, TNFRSF10B, TNFRSF10C, TNFRSF10D, TNFRSF1A, TNFSF10, TP53, TRADD, TRAF2, XIAP

Column: 12885_2022_Article_9328.nxml--Cell_Death_Process
Caption: signature, 8-gene autophagy signature, and 4-gene necrosis signature displayed prognostic association in GBM (Table **1**)  The prognostically significant gene signature within apoptosis, autophagy and necrosis in GlioblastomaApoptosisCFLARCHP1PRKAR1BAutophagySERPINA1PRKAG2PRKAB2METMAPK3LAMTOR3EEF1A2NecrosisNOL3TRAF3TRAP1
Genes (13): CFLAR, CHP1, EEF1A2, LAMTOR3, MAPK3, MET, NOL3, PRKAB2, PRKAG2, PRKAR1B, SERPINA1, TRAF3, TRAP1

Column: 12885_2022_9328_MOESM6_ESM.xlsx-FC_-1-Table_S5_Upregulated_genes_148_genes_expressed_at_1_fold_in_low_risk_group
Caption: 148 genes were upregulated at > onefold compared to the high CDI group (Table S**5**)  Additional file6: Table S5. Upregulated genes (148 genes) expressed at >1‐fold in low risk group
Genes (146): AKR1C1, AKR1C2, AKR1C3, ALCAM, AMOTL2, ASB13, ASCC1, ASCL1, ATAT1, ATP6V1G2, BASP1, BCAN, BCCIP, BCL7A, BMP2, C1QL1, CALCRL, CCNB1IP1, CDH18, CLGN, CLSTN2, CPS1, CRB1, CSDC2, CXXC4, DAAM2, DACH1, DCX, DDX25, DGKB, DLL3, DNAJC12, DNM3, DSCAM, DUSP26, ELAVL4, EPHB1, EYA1, FAM171A1, FERMT1, FGF13, FGF9, FLRT1, FSD1, FXYD6, GABBR1, GADD45G, GALNT14, GDAP1L1, GNAO1, GNG4, GPR17, H2AC25, H4C3, HSPA14, ID1, INA, INAVA, JADE1, JADE3, JMJD1C, KAT6B, KCNB1, KCND2, KDM1A, KIF21B, KLRC3, KLRK1, LRP2BP, LSM2, LUZP2, MACROD1, MACROH2A2, MAP2, MAPT, MCM10, MICU1, MN1, MSTN, MTHFD2, MTPAP, MYOT, NDN, NET1, NOL4, NR0B1, NSUN6, NUDT11, OLIG2, OMG, OPCML, PAK3, PAK5, PARD3, PDE2A, PDSS1, PGAP4, PHGDH, PID1, PLPPR1, PPP1R1A, PTBP2, RAB33A, RASL10A, REC8, RELN, REPS2, RPL31, RPRM, RPS6KA5, RTN1, SATB1, SCG3, SCN3A, SEC61A2, SEPHS1, SH3GL2, SINHCAF, SLITRK5, SMC3, SNAP91, SNCAIP, SOX3, SOX4, SPON1, STMN4, SUPV3L1, SUSD5, TAF5, TASOR2, TBPL1, TCF7L1, TMEM100, TMEM35A, TMSB15A, TOX3, TUSC3, UGT8, VAX2, WASF1, ZBTB5, ZC4H2, ZEB1, ZNF239, ZNF248, ZNF804A
